Paper: PMC11765491
Source: Rummagene, which extracts columns of genes from supplementary tables. Genes are given as human symbols even where the study used another organism, and not in the table's order.

Column: genes-16-00061.nxml-Table_4-Nucleolar_Protein
Genes (6): GAR1 NHP2 NOLC1 NOP10 NOP56 POLR1G
